Paper: PMC12164181
Source: Rummagene, which extracts columns of genes from supplementary tables. Genes are given as human symbols even where the study used another organism, and not in the table's order.

Column: mmc1.pdf-0-Protein; mmc2.pdf-0-Protein
Genes (42): METAP1D, NUDC, FXYD5, LRRN1, FOXO1, MANF, BANK1, TBC1D5, MGMT, TRAF2, TRIM5, BACH1, NUB1, CD40LG, MVK, HPCAL1, SRPK2, ATP5IF1, CCL28, TNFAIP8, ICA1, CD40, PRKAB1, NCK2, FGF2, MAPK9, VASH1, MYO9B, IKBKG, ARHGEF12, SPRY2, CCL17, MMP1, FIS1, CASP2, BCR, AXIN1, NFATC1, CRELD2, IRAK1, PLA2G4A, GOPC

Column: mmc1.pdf-1-DECR1; mmc2.pdf-1-DECR1
Genes (43): PDGFB, PPP1R9B, EIF4G1, DFFA, SAMD9L, DNAJA2, CRKL, TNFRSF14, FKBP1B, CXCL3, PRDX3, TGFB1, GLOD4, LAP3, SPINT2, SKAP2, IL7, SHMT1, PLXNA4, PDLIM7, MPIG6B, TANK, PTPN6, IL18, CLIP2, DBNL, DAPP1, STX8, WAS, CXCL6, IL1B, PRKCQ, MAP2K6, CD84, RABGAP1L, HEXIM1, ANGPT1, IRAK4, YTHDF3, HCLS1, PIK3AP1, F2R, LAT

Column: mmc1.pdf-2-NT5C3A; mmc2.pdf-2-NT5C3A
Genes (43): GZMB, CKAP4, SIRPB1, RAB6A, DNPH1, IL33, IL10, PREB, CLEC4C, CCN2, TIMP3, PRDX5, DAG1, CD22, EGLN1, RAB37, TRIM21, PSMG3, KYNU, DPP10, SCRN1, LTO1, NFATC3, CD244, AGER, GMPR, CXCL1, SCGB3A2, ITGA11, IL10RB, PRSS8, GBP2, CCL13, BTN3A2, LHPP, HSPA1A, DGKZ, VEGFA, CCL4, ADA, ENAH, EGF, LAMA4

Column: mmc1.pdf-3-PCDH1; mmc2.pdf-3-PCDH1
Genes (43): TNFSF12, FCRL3, PSIP1, CST7, IL6, PTPRM, CD79B, ANXA11, SLC39A5, TNF, LAMP3, LTBR, CD276, MILR1, PNPT1, TLR3, IL1R2, CXCL14, CXCL12, EPCAM, LY6D, BSG, TNFRSF13C, SCGB1A1, MZB1, NCF2, LGMN, OSM, LTA, IL13, CXADR, BTN2A1, ICAM4, TNFRSF13B, EDAR, NBN, PKLR, ITGA6, ACTN4, NRTN, IFNGR1, IFNG, CSF1

Column: mmc1.pdf-4-FASLG; mmc2.pdf-4-FASLG
Genes (43): MLN, GAL, ITGB6, SMOC2, FCRL6, IL12RB1, IL4R, TNFRSF4, EPO, OSCAR, MEPE, CCL24, TPP1, PADI2, CTRC, SH2D1A, IL17A, IL17D, NFASC, PSPN, C1QA, CSF3, CLEC4G, PLAUR, EPHA1, CCL7, IL10RA, CDSN, FSTL3, IL15RA, PRELP, SELPLG, CD160, CD200R1, ARNT, IDS, SERPINB8, SCG3, B4GALT1, IL17RB, IL11, IL5RA, NCLN

Column: mmc1.pdf-5-MMP10; mmc2.pdf-5-MMP10
Genes (40): CEP164, CCL11, KRT19, CD83, CCL22, OMD, CCL25, FGF5, MEGF10, LAIR1, KLRB1, LGALS9, IL20RA, SPON1, NCR1, FST, CCL26, CXCL9, PAPPA, ALDH3A1, FABP1, REG4, NPPC, ANGPTL4, CLSTN2, CLEC4D, IL36R, JUN, PNLIPRP2, FCRL2, IL32, TREM2, IL15, NTF3, CCL21, ISM1, CD6, TGFA, TNFSF13, CRLF1

Column: mmc1.pdf-6-SIGLEC1; mmc2.pdf-6-SIGLEC1
Genes (42): ANGPTL2, IL12B, TPSAB1, CLEC4A, IL2, HSD11B1, CD4, PGF, CHRDL1, FCAR, IL18R1, PARP1, IL17F, VEGFD, CD70, PTX3, FGF19, CD58, SLAMF7, ESM1, RGS8, IL3RA, ENPP7, PON3, TNFRSF11A, IFNLR1, GZMA, ITM2A, LIFR, AMBN, NELL2, WNT9A, IL17C, LGALS4, CRHBP, CLEC7A, CCL23, LSP1, CTSO, CXCL10, ARTN, CRIM1

Column: mmc1.pdf-7-LILRB4; mmc2.pdf-7-LILRB4
Genes (43): ENPP5, WFIKKN2, TFF2, SIT1, FLT3LG, IL5, COLEC12, SULT2A1, CD200, NME3, LY75, IL2RB, IL4, AGRP, MERTK, SPINK4, TNFSF10, MATN2, HGF, CD48, CCL20, CNTNAP2, DNER, CCL3, CXCL8, TNFRSF11B, COL9A1, AGRN, SCGN, IL1RN, ROBO1, CTSC, IL1A, CDON, IL24, PTH1R, GALNT3, AOC1, ADGRE2, SLAMF1, TNFSF11, KLRD1, EIF5A

Column: mmc1.pdf-8-IL22RA1; mmc2.pdf-8-IL22RA1
Genes (14): CEACAM21, IL16, SIGLEC10, SMPDL3A, IL20, LY9, JCHAIN, PROK1, AMN, CXCL17, ERBB3, TPT1, ADAM23, FABP9

Column: mmc3.pdf-0-Protein
Genes (42): IFNG, LAMP3, EPCAM, SERPINB8, CXCL9, ANGPTL2, IFNLR1, IL12RB1, LY9, TNFRSF4, OSCAR, IL12B, IL15RA, CLEC4A, GBP2, ENPP5, SLAMF7, LTO1, CCL13, AOC1, CSF1, SIGLEC10, PLAUR, CXCL8, CD48, IL16, SLAMF1, IL1RN, MZB1, CCL21, MERTK, TPT1, SIGLEC1, CXCL10, FASLG, IL4R, LRRN1, CSF3, IL18, CLEC4G, LGALS9, AGRP

Column: mmc3.pdf-1-SH2D1A
Genes (39): HGF, BTN3A2, PREB, LAP3, IL32, TPP1, PON3, TGFA, LGMN, CST7, SPINK4, IL17RB, GZMA, IL1A, CD70, CTSO, PARP1, TNFRSF14, CD79B, TNFRSF13B, CD6, JUN, LIFR, CCL7, IL18R1, ADGRE2, IL3RA, SMPDL3A, PGF, SIRPB1, FCRL3, EPHA1, LSP1, FCRL2, IL10RB, MEPE, IL6, CD83, CKAP4

Column: mmc3.pdf-2-TREM2
Genes (42): NCLN, TLR3, SKAP2, FLT3LG, CRIM1, FSTL3, PTPRM, CDON, AGRN, DNER, TRIM5, OSM, IL15, AMN, ROBO1, CCL20, SULT2A1, ERBB3, VEGFA, IFNGR1, ITGA11, FGF2, IL1B, TNFRSF11A, CCL22, NME3, MILR1, BANK1, CD200R1, GOPC, MAPK9, CCL3, TIMP3, BTN2A1, B4GALT1, IL2RB, TNFSF10, IL24, CLEC4D, C1QA, PRSS8, ADA

Column: mmc3.pdf-3-MPIG6B
Genes (43): NRTN, IL4, LTA, IKBKG, TNFAIP8, TRAF2, CEACAM21, WNT9A, FCRL6, ARNT, CD84, LTBR, CHRDL1, PCDH1, SLC39A5, EIF4G1, ANGPTL4, CD160, CRLF1, KLRD1, SCRN1, IL5RA, DAPP1, KYNU, NFASC, ANXA11, LHPP, TRIM21, IL10, NCR1, IL10RA, MGMT, CD4, TNFSF13, IL20, KRT19, CLIP2, PTPN6, LILRB4, PKLR, CXCL17, TPSAB1, ARHGEF12

Column: mmc3.pdf-4-PRKCQ
Genes (43): CCL23, CCL26, AGER, CCL24, IL7, TGFB1, IL20RA, LY75, LAT, MYO9B, IL11, EGLN1, AXIN1, PTX3, ITGA6, IL5, CRELD2, EPO, OMD, IL33, CCL11, PPP1R9B, CD276, GAL, TBC1D5, PLXNA4, HCLS1, PDLIM7, CXADR, NT5C3A, FCAR, NFATC1, MMP1, IL22RA1, CRKL, DAG1, CLEC7A, DNAJA2, PNPT1, PRDX5, MANF, ALDH3A1, IL13

Column: mmc3.pdf-5-TFF2
Genes (43): TNFRSF13C, CASP2, RGS8, ITM2A, IL1R2, ENPP7, CRHBP, MMP10, MAP2K6, ADAM23, DECR1, TNFSF11, CD244, CXCL1, ICAM4, HSD11B1, GZMB, CD200, HSPA1A, CLEC4C, CCN2, VASH1, PAPPA, CEP164, FGF19, BSG, ENAH, CXCL6, IRAK4, DFFA, DBNL, EDAR, VEGFD, REG4, CXCL12, HEXIM1, COL9A1, NFATC3, TNFSF12, DNPH1, CCL25, PROK1, TANK

Column: mmc3.pdf-6-DGKZ
Genes (43): EGF, CTSC, FST, NCF2, FIS1, CXCL3, CD22, CXCL14, ITGB6, ISM1, RABGAP1L, CNTNAP2, ATP5IF1, MEGF10, LY6D, CD40, SIT1, METAP1D, GMPR, ACTN4, FXYD5, PSMG3, IL17C, CCL17, MATN2, LAMA4, PRKAB1, IL17D, PTH1R, ARTN, AMBN, PNLIPRP2, SAMD9L, PSPN, PDGFB, STX8, NELL2, HPCAL1, TNFRSF11B, IL2, CDSN, JCHAIN, SHMT1

Column: mmc3.pdf-7-NPPC
Genes (43): RAB6A, PSIP1, FKBP1B, SMOC2, CCL28, GLOD4, IL17F, NBN, IRAK1, WFIKKN2, WAS, ICA1, SCGN, PIK3AP1, SCGB1A1, BCR, MLN, BACH1, F2R, EIF5A, GALNT3, FABP1, IDS, PADI2, TNF, IL17A, MVK, SRPK2, CD40LG, PRELP, SCG3, SCGB3A2, DPP10, CCL4, PLA2G4A, FGF5, CTRC, SPINT2, SPON1, NTF3, SPRY2, RAB37, IL36R

Column: mmc3.pdf-8-NUB1
Genes (15): COLEC12, FABP9, ANGPT1, SELPLG, LGALS4, NUDC, CLSTN2, ESM1, YTHDF3, NCK2, CD58, FOXO1, PRDX3, KLRB1, LAIR1

Column: mmc4.pdf-0-Protein
Genes (42): SIGLEC10, LAMP3, CRIM1, MZB1, TNFSF13, IL6, TNFRSF14, IFNGR1, CKAP4, AGRN, OSCAR, IL10RB, HSD11B1, NCR1, IL16, SIGLEC1, CD48, TNFRSF11A, CLEC4D, CCL7, SIRPB1, CXCL10, IL15RA, CHRDL1, ERBB3, CXCL8, MERTK, TGFA, IL15, C1QA, IL4R, IL17RB, PLAUR, CD79B, BTN2A1, CSF1, CXCL9, LTBR, LGALS9, FSTL3, CSF3, SERPINB8

Column: mmc4.pdf-1-B4GALT1
Genes (43): ANGPTL2, CD70, MMP10, CEACAM21, LRRN1, IL18R1, SCG3, IL10, VEGFA, BSG, CRLF1, CCL21, LAIR1, IL1RN, CST7, COLEC12, ADA, IFNLR1, MILR1, KRT19, IL18, CLEC4A, CLEC7A, TPP1, TNFRSF4, IL12RB1, SLAMF1, IL12B, BTN3A2, FLT3LG, LY6D, MATN2, LILRB4, IFNG, WNT9A, LIFR, SLAMF7, CCL23, PGF, CCL20, IL17C, TRIM21, CLEC4G

Column: mmc4.pdf-2-PRSS8
Genes (43): NCF2, TFF2, SLC39A5, IL10RA, NFASC, SELPLG, HGF, IL24, AGRP, CD22, FABP1, VEGFD, ITM2A, CCL3, IL36R, GAL, FST, ISM1, FCAR, CRHBP, SH2D1A, REG4, LAP3, LGMN, CCL13, LGALS4, EPHA1, CD4, PRELP, IL1B, CDON, ENPP5, CD83, ANXA11, WFIKKN2, SULT2A1, CXADR, OSM, IL32, CD276, MLN, EPO, TNFRSF11B

Column: mmc4.pdf-3-LSP1
Genes (42): CD84, SMOC2, KLRB1, CCL17, LTO1, CD200R1, MMP1, BANK1, CTSO, SPON1, F2R, MEGF10, SIT1, IL33, ITGA11, CTSC, TNFSF12, TNF, EGLN1, SCGB3A2, ADAM23, TREM2, SPINT2, IDS, IL17A, CNTNAP2, JUN, ANGPTL4, ADGRE2, HSPA1A, NFATC1, ARHGEF12, GALNT3, CRELD2, TNFSF10, ROBO1, CCL11, PKLR, IL11, IL2RB, SPINK4, DNER

Column: mmc4.pdf-4-HLA_E
Genes (43): CTRC, TNFRSF13C, TGFB1, CCL26, FIS1, GBP2, AXIN1, KLRD1, IL1R2, DAG1, LAMA4, CXCL17, ESM1, AGER, PLXNA4, MPIG6B, MAPK9, MEPE, CCL24, SAMD9L, LHPP, CASP2, CCL4, PADI2, PSPN, ITGB6, TNFRSF13B, IL22RA1, PARP1, PSMG3, FGF5, CCL28, AMBN, TRAF2, NTF3, DNPH1, PON3, MYO9B, SCRN1, PRKCQ, IL3RA, FCRL3, PROK1

Column: mmc4.pdf-5-EDAR
Genes (42): GOPC, MGMT, SKAP2, MAP2K6, IL5, CD58, WAS, GZMB, IL13, CCL22, CLSTN2, IL20RA, PREB, NPPC, RAB37, NME3, FGF19, CD6, SCGB1A1, IKBKG, DGKZ, DAPP1, IL20, PTPRM, CLIP2, FGF2, NUDC, CD200, PDGFB, PTX3, TANK, PTH1R, CXCL1, AMN, JCHAIN, TIMP3, NCLN, PCDH1, ICA1, DFFA, IL7, TNFAIP8

Column: mmc4.pdf-6-BACH1
Genes (43): IL17D, EIF5A, PRKAB1, CXCL12, CXCL3, BCR, LAT, EGF, CD160, CD40LG, ICAM4, HEXIM1, TRIM5, PTPN6, CXCL14, FOXO1, PPP1R9B, NRTN, ACTN4, SPRY2, FASLG, PDLIM7, OMD, NT5C3A, ALDH3A1, NCK2, TPSAB1, GLOD4, ENPP7, PNPT1, TBC1D5, EPCAM, FKBP1B, SCGN, MANF, PAPPA, ATP5IF1, CCN2, NELL2, FCRL6, RAB6A, ITGA6, LTA

Column: mmc4.pdf-7-STX8
Genes (41): SHMT1, IL17F, DECR1, PNLIPRP2, IL5RA, LY9, DPP10, FABP9, CEP164, IL4, CD244, TLR3, PSIP1, LY75, IL2, HCLS1, ENAH, METAP1D, IRAK4, CXCL6, AOC1, ARNT, DBNL, EIF4G1, MVK, FCRL2, CDSN, PRDX3, ANGPT1, HPCAL1, RGS8, IRAK1, PRDX5, DNAJA2, GMPR, CD40, IL1A, CRKL, YTHDF3, NFATC3, FXYD5

Column: mmc4.pdf-8-CLEC4C
Genes (15): VASH1, CCL25, NUB1, GZMA, KYNU, PLA2G4A, ARTN, SMPDL3A, COL9A1, RABGAP1L, PIK3AP1, TPT1, NBN, TNFSF11, SRPK2
